Gene lists read by software from the paper's tables and supplementary files (Rummagene). Names were converted to human gene symbols, whatever the organism studied; row order is not kept.

Genes (15): APEX1, ERCC2, EXO1, MLH1, MRE11, MSH2, MSH3, MUTYH, RAD50, RAD51, RAD51C, XPC, XRCC1, XRCC2, XRCC3
Column: 12032_2017_Article_1057.nxml--Gene
Caption: Kayani et al. [50] found that RAD5**1**  DNA repair genes polymorphisms/mutations or their products’ sequence in head and neck cancerAPEX1XRCC1XRCC2XPCXPDXRCC3MUTYHMSH2MLH1MSH3EXO1hMLH1RAD51CRAD50MRE11RAD51

Paper: PMC5688183
